Paper: PMC6109081 (part 6 of 6)
Source: Rummagene, which extracts columns of genes from supplementary tables. Genes are given as human symbols even where the study used another organism, and not in the table's order.

Column: 41598_2018_30579_MOESM3_ESM.xlsx-CellularComponent-external_gene_name
Caption: and the number of genes associated to them are shown in the Dataset # **3**  Dataset 3
Genes (2416): A1BG, A2ML1, ABAT, ABCA12, ABCA13, ABCA4, ABCA5, ABCA6, ABCB1, ABCC1, ABCC2, ABCC4, ABHD5, ABI3BP, ABL2, ABLIM1, ABLIM2, ABLIM3, ABR, ABTB3, ACAA1, ACADM, ACADSB, ACAN, ACKR3, ACLY, ACOT11, ACOX1, ACOX2, ACP3, ACR, ACTA1, ACTA2, ACTBL2, ACTC1, ACTG2, ACTL6A, ACTN2, ACVR1, ADA, ADAM12, ADAM8, ADAMDEC1, ADAMTS19, ADAMTS4, ADAMTS9, ADAMTSL3, ADAMTSL4, ADCY3, ADCYAP1, ADGRE2, ADGRF1, ADGRF5, ADGRV1, ADH1A, ADH1B, ADH1C, ADH4, ADH6, ADH7, ADIRF, ADK, ADORA1, ADORA2B, ADPRS, ADRA2A, ADRB2, AEBP1, AFDN, AGER, AGK, AGR2, AGRN, AHNAK, AHRR, AIF1L, AIFM2, AIM2, AIP, AIRE, AJUBA, AK1, AK2, AKAP13, AKR1A1, AKR1B10, AKR1C2, AKR1C3, ALAD, ALB, ALCAM, ALDH1A1, ALDH1A3, ALDH1L1, ALDH1L2, ALDH2, ALDH3A1, ALDH3A2, ALDH7A1, ALDH9A1, ALDOA, ALDOC, ALG1, ALG3, ALOX12, ALOX15B, ALS2CL, AMFR, AMOTL2, ANGPT2, ANGPTL1, ANGPTL2, ANGPTL7, ANK3, ANKRD1, ANKRD37, ANLN, ANO1, ANP32A, ANP32E, ANTXR1, ANXA1, ANXA11, ANXA2, ANXA3, ANXA8, ANXA9, AOC3, AOX1, AP1B1, AP1G1, AP1S2, AP2A1, AP2A2, AP2B1, APBB2, APC, APC2, APEH, APEX1, APLN, APMAP, APOA2, APOBEC3A, APOC1, APOE, APOL1, APOL6, APOLD1, APP, AQP1, AQP3, AQP5, AQP9, AR, ARF1, ARF6, ARG1, ARHGAP10, ARHGAP27, ARHGAP29, ARHGAP32, ARHGAP5, ARHGDIA, ARHGDIB, ARHGEF10L, ARHGEF18, ARHGEF26, ARID4A, ARL1, ARL4D, ARMC9, ARPC1B, ARPC4, ARSF, ARSI, ART4, ASAH1, ASAP3, ASB2, ASB9, ASH1L, ASNS, ASPA, ASPM, ASPN, ATAD2, ATF4, ATG7, ATOH8, ATP10B, ATP13A4, ATP1A1, ATP1A2, ATP1B1, ATP1B3, ATP2B2, ATP2B4, ATP6V0A4, ATP6V1C1, ATP6V1C2, ATXN7, AUNIP, AURKA, AURKB, AZGP1, B2M, B3GNT8, B4GALT1, B4GALT2, B4GALT5, BACH1, BAD, BAIAP2, BAMBI, BARX1, BARX2, BASP1, BBC3, BBOX1, BBS5, BCAS1, BCAT1, BCHE, BCL11A, BCL2, BCL2A1, BEX3, BEX4, BGN, BHMT2, BID, BIRC2, BIRC3, BIRC5, BLM, BLNK, BMP5, BMP8B, BMX, BNC1, BNIP3L, BNIPL, BOLA2B, BPIFB1, BPIFB2, BPIFC, BRCA1, BRCA2, BRIP1, BRMS1, BSG, BSPRY, BST2, BTC, BTG2, BTG3, BUB1, BUB1B, C11orf24, C19orf33, C1QBP, C1QTNF6, C1QTNF7, C1orf116, C4BPA, C6orf15, C7, CA1, CA13, CA3, CAB39L, CABYR, CACNA2D3, CACNB2, CACTIN, CALB1, CALML3, CALML5, CALR, CALU, CAMK1D, CAMK2G, CAMSAP2, CAND1, CAP1, CAPN1, CAPN14, CAPN6, CAPNS2, CARD14, CASP3, CASP6, CASP8, CASQ2, CAST, CAV1, CAV2, CAVIN2, CBL, CBR1, CBR3, CBS, CBX7, CCDC120, CCDC3, CCDC6, CCL11, CCL15, CCL19, CCL20, CCL3, CCL3L1, CCL4, CCL5, CCL8, CCN1, CCN2, CCN4, CCN5, CCNB1, CCNB2, CCND1, CCND3, CCNDBP1, CCNE1, CCNG2, CCNH, CCT4, CCT5, CCT6A, CCT7, CCT8, CD14, CD2, CD38, CD44, CD46, CD59, CDA, CDC20, CDC25A, CDC25B, CDC37, CDC42EP1, CDC42EP4, CDC45, CDC6, CDCA2, CDCA3, CDCA5, CDCA7, CDCA8, CDH1, CDH11, CDH3, CDK1, CDK13, CDK14, CDK16, CDK2, CDK2AP2, CDK4, CDK6, CDK7, CDK8, CDKAL1, CDKL5, CDKN1A, CDKN1C, CDKN2A, CDKN2B, CDKN3, CDS1, CDX2, CEACAM1, CEACAM5, CEACAM6, CEACAM7, CEBPB, CEMIP, CEMIP2, CENPA, CENPE, CENPF, CENPK, CENPN, CEP55, CERS3, CES1, CES2, CFAP251, CFD, CFH, CFL1, CGAS, CGNL1, CGRRF1, CH25H, CHD4, CHEK1, CHEK2, CHGA, CHI3L1, CHM, CHN1, CHRDL1, CHRNA1, CHSY1, CHTF18, CIBAR1, CIDEA, CILP, CIPC, CIRBP, CITED2, CKB, CKM, CKMT1B, CLC, CLCA4, CLDN1, CLDN10, CLDN3, CLDN4, CLDN5, CLEC3B, CLIC3, CLIC4, CLIP1, CLK1, CLSTN1, CLTB, CLTC, CLU, CMTM3, CNBP, CNDP2, CNFN, CNKSR3, CNN1, CNN2, CNN3, CNPY3, CNTN2, COBL, COBLL1, COL10A1, COL11A1, COL12A1, COL13A1, COL14A1, COL18A1, COL1A1, COL1A2, COL27A1, COL3A1, COL4A1, COL4A2, COL4A4, COL4A6, COL5A1, COL5A2, COL5A3, COL6A1, COL6A2, COL6A3, COL7A1, COL8A1, COLGALT1, CORO1A, COTL1, CP, CPA3, CPA4, CPEB2, CPEB3, CPEB4, CPED1, CPM, CPN2, CPNE3, CPNE6, CPNE8, CPPED1, CPVL, CPXM1, CPXM2, CRABP1, CRABP2, CRIP1, CRIP2, CRISP2, CRISP3, CRKL, CRLF1, CRNN, CRTAC1, CRYAB, CRYL1, CRYM, CS, CSDE1, CSE1L, CSF1, CSF2, CSF3, CSK, CSNK1A1, CSNK1E, CSRP1, CST1, CST3, CSTA, CSTB, CTDSPL, CTH, CTHRC1, CTLA4, CTNNA1, CTNNA2, CTNNA3, CTNNB1, CTNNBIP1, CTNND1, CTNND2, CTSB, CTSC, CTSD, CTSG, CTSH, CTSK, CTSL, CTSZ, CTTN, CTTNBP2, CUX1, CXCL1, CXCL10, CXCL11, CXCL12, CXCL13, CXCL14, CXCL17, CXCL2, CXCL3, CXCL5, CXCL6, CXCL8, CXCL9, CXCR2, CYB5R3, CYBRD1, CYCS, CYP1A1, CYP26A1, CYP27B1, CYP2C18, CYP2C9, CYP2E1, CYP2J2, CYP3A4, CYP3A5, CYP3A7, CYP4B1, CYP4F12, CYP4F8, CYP4X1, CYRIB, CYTL1, DAAM2, DAB2, DACT1, DACT3, DAPK1, DAPP1, DARS1, DARS2, DAXX, DBNL, DBP, DCAF13, DCC, DCD, DCN, DDAH1, DDX39A, DDX60, DENND6A, DEPDC1B, DEPTOR, DES, DGKA, DGKD, DGKG, DGKH, DHCR24, DHCR7, DHRS1, DHRS9, DHX9, DIABLO, DIAPH3, DIO2, DKK3, DLC1, DLG2, DLG3, DLGAP4, DLGAP5, DMD, DMRTA1, DNAH3, DNAJA1, DNAJA3, DNAJC2, DNASE1L1, DNASE1L3, DNHD1, DNMT3B, DOCK3, DOCK9, DOK4, DPP3, DPT, DRAM1, DSG2, DSP, DST, DTL, DUOX1, DUSP1, DUSP10, DUSP22, DUSP6, DVL1, DVL3, DYNLT3, DYRK3, E2F1, E2F3, E2F5, E2F6, E2F8, EBF3, ECI1, ECM1, ECRG4, ECT2, EDA, EDN3, EDNRA, EDNRB, EEF1D, EEF1G, EEF2, EFEMP1, EFNA1, EFNA3, EFNB1, EFNB2, EFNB3, EFS, EGFL6, EGFL8, EGFR, EGR1, EGR2, EHD3, EIF2AK2, EIF3A, EIF3F, EIF3L, EIF4A1, EIF4B, EIF4E3, EIF4EBP2, EIF5A2, EIF5AL1, ELANE, ELF3, ELK1, ELOVL6, EMILIN3, EML1, ENAH, ENC1, ENG, ENO1, ENO2, ENPP1, ENTPD1, EP300, EPB41L3, EPB41L4A, EPB41L4B, EPC1, EPCAM, EPGN, EPHA10, EPHA2, EPHB1, EPHX1, EPHX2, EPHX3, EPN3, EPPK1, EPS8L1, EPS8L2, ERBB2, ERBB3, ERCC2, EREG, ERO1A, ESM1, ESPL1, ETFA, ETHE1, EVA1A, EVPL, EYA2, EZR, F10, F13A1, F2R, F2RL1, F2RL2, FA2H, FABP3, FADD, FADS1, FADS2, FAH, FAM13A, FAM20A, FAM3B, FAM3C, FAM3D, FANCA, FANCE, FANCG, FANCI, FAP, FARP1, FAS, FASN, FAT1, FBLIM1, FBLN1, FBLN2, FBN2, FBXL16, FBXL19, FBXO3, FBXO30, FBXO5, FBXW7, FCER1A, FCGBP, FCGR2A, FCGR3A, FCGR3B, FCHO2, FDPS, FEN1, FER, FETUB, FGF12, FGF14, FGF18, FGFR1, FGFR2, FGFR3, FGR, FHIT, FHL1, FHL2, FHOD1, FIGNL1, FJX1, FKBP10, FKBP11, FKBP1A, FKBP7, FLACC1, FLG, FLI1, FLNA, FLNB, FLNC, FLT1, FLT3, FMNL2, FMO2, FN1, FNBP1, FNDC1, FNDC4, FOS, FOSB, FOSL1, FOXO1, FOXP1, FRMD4B, FRS2, FSCN1, FST, FSTL1, FTH1, FTL, FUT2, FUT3, FUT6, FXR1, FXYD1, FYCO1, FYN, FZD6, FZD9, G3BP1, G6PD, GAB2, GABBR1, GABRB2, GADD45A, GADD45B, GADD45G, GAL, GALNT16, GANAB, GAPDH, GATA4, GATA5, GATM, GBP1, GBP5, GBP6, GCHFR, GCLC, GCLM, GCNT3, GDA, GDF10, GDF15, GDI2, GDPD3, GEM, GEMIN2, GEMIN6, GFAP, GGA1, GGH, GGT6, GINM1, GINS1, GIPC1, GIT1, GLI1, GLIPR1, GLOD4, GLS, GLTP, GMDS, GMNN, GMPS, GNA12, GNAO1, GNAQ, GNAZ, GNE, GNG12, GNG4, GNG7, GNPDA1, GNPDA2, GNPNAT1, GNRHR, GOLM1, GOLPH3, GOLPH3L, GOLT1B, GOT1, GOT2, GPAT3, GPC1, GPC5, GPC6, GPD1L, GPER1, GPIHBP1, GPNMB, GPR39, GPSM1, GPX3, GPX7, GPX8, GRB10, GRB2, GRB7, GREM1, GREM2, GRHL1, GRIN2A, GRIN2B, GRK4, GRM7, GRP, GSDME, GSK3B, GSN, GSR, GSS, GSTM1, GSTM2, GSTM3, GSTM5, GSTO1, GSTP1, GSTT1, GSTT2B, GTF2H3, GTSE1, GUCY1A1, GULP1, GYS2, GZMB, H1-1, H1-5, H2AC13, H2AC18, H2AC20, H2AC21, H2AJ, H2AX, H2AZ1, H2AZ2, H2BC13, H2BC14, H2BC17, H2BC21, H3-3A, H4C1, H4C11, H4C12, H4C9, HACD3, HAP1, HARS1, HAS3, HAT1, HAVCR2, HAX1, HBA2, HBB, HBD, HBE1, HBEGF, HCK, HDAC5, HDAC9, HDGF, HDHD2, HEBP2, HELLS, HEMGN, HERC6, HES1, HES4, HEXB, HEY1, HEYL, HIF1A, HIGD1A, HIPK2, HK1, HK2, HLA-B, HLA-C, HLA-DRA, HLA-F, HLA-G, HLCS, HLTF, HMGB2, HMGB3, HMGCS1, HMMR, HNRNPA1, HNRNPA1L2, HNRNPA2B1, HNRNPA3, HNRNPAB, HNRNPC, HNRNPF, HNRNPH1, HNRNPH2, HNRNPK, HNRNPM, HNRNPR, HNRNPU, HOMER1, HOMER3, HOPX, HOXA9, HOXB2, HOXD10, HPGD, HPRT1, HPSE, HSD11B1, HSP90AA1, HSP90AB1, HSP90B1, HSPA1A, HSPA1L, HSPA4, HSPA5, HSPA6, HSPA9, HSPB2, HSPB3, HSPB7, HSPB8, HSPD1, HSPE1, HSPH1, HTR2A, HTRA1, HTRA3, HYOU1, ICAM1, ICAM3, ICAM4, ID1, ID2, ID3, ID4, IDH1, IDO1, IFI16, IFI30, IFI44, IFI44L, IFIT2, IFIT3, IFNE, IFNG, IGDCC4, IGF2, IGF2BP2, IGFBP2, IGFBP3, IGFBP6, IGFBP7, IGFL1, IGFL2, IGHMBP2, IKBIP, IKZF2, IL11, IL13, IL17D, IL17RC, IL18, IL18BP, IL1A, IL1B, IL1R2, IL1RN, IL2, IL22, IL24, IL26, IL2RA, IL32, IL33, IL34, IL36A, IL36G, IL4I1, IL6, IL7R, ILF3, INF2, INHBA, INPP1, INPP5A, INSIG2, IPO4, IPO5, IQGAP1, IQGAP2, IRAG1, IRAK1, IRF7, IRS1, ISG15, ISL1, ISOC1, ITCH, ITGA11, ITGA3, ITGA6, ITGA7, ITGA8, ITGAV, ITGAX, ITGB1, ITGB1BP1, ITGB4, ITPKA, ITPKC, ITPR2, ITPR3, ITPRID2, ITSN2, IVL, IVNS1ABP, JAG2, JAK2, JCHAIN, JOSD2, JPH2, JUND, KALRN, KANK1, KANK2, KAT2B, KATNAL2, KAZN, KCNB1, KCNH1, KCNH2, KCNK2, KCNMA1, KCNN2, KCTD12, KDELR3, KIF11, KIF13B, KIF14, KIF15, KIF18A, KIF1C, KIF20A, KIF23, KIF2C, KIF3C, KIF4A, KIFC1, KLF4, KLF5, KLF8, KLHDC8B, KLHL7, KLK10, KLK11, KLK12, KLK13, KLK6, KNL1, KNSTRN, KNTC1, KPNA2, KPNB1, KRT1, KRT10, KRT13, KRT14, KRT15, KRT16, KRT17, KRT19, KRT2, KRT20, KRT24, KRT31, KRT32, KRT34, KRT4, KRT6A, KRT6B, KRT7, KRT71, KRT77, KRT78, KRT8, KRT9, KRTAP19-1, KRTAP3-2, KRTAP8-1, KYNU, LAMA1, LAMA3, LAMA5, LAMB1, LAMB3, LAMB4, LAMC2, LAMP3, LAP3, LBH, LBP, LCE2A, LCN2, LCP1, LCP2, LDB3, LDHAL6B, LDHB, LEF1, LEPR, LGALS1, LGALS3, LGALS3BP, LGALS7B, LGI1, LGMN, LHCGR, LIFR, LILRB2, LIMS2, LIPG, LIPH, LLGL2, LMNB1, LMO7, LMOD1, LNX1, LOX, LOXL2, LPAR6, LPIN1, LPP, LRFN4, LRG1, LRP5, LRP8, LRR1, LRRC15, LRRC8D, LRRK2, LSS, LTA, LTA4H, LTBP1, LTBP2, LTBP4, LTBR, LTF, LUM, LY9, LY96, LYN, LYNX1, LYPD1, LYPD2, LYPD3, LYVE1, LYZ, LZTS1, MAB21L2, MACC1, MACROH2A1, MAD2L1, MAD2L2, MAGEA1, MAGED1, MAL, MALT1, MAMDC2, MAML3, MAOB, MAP2K4, MAP3K11, MAP3K20, MAP3K21, MAP3K4, MAP3K9, MAPK1, MAPK10, MAPK13, MAPK14, MAPK3, MAPK7, MAPK8, MAPK8IP2, MAPKAPK3, MAPRE1, MAPT, MARCKSL1, MAT2B, MATN2, MB, MBD2, MBLAC2, MBP, MCAM, MCF2L, MCM2, MCM4, MCM5, MCM7, MCPH1, MDK, MDM2, MDM4, ME1, MECOM, MED15, MEDAG, MELK, MELTF, MEST, MET, METAP2, MEX3A, MEX3B, MFAP2, MFAP4, MGLL, MGMT, MGST2, MID1, MIF, MINDY1, MISP, MKNK2, MLF1, MLLT11, MMP1, MMP10, MMP11, MMP12, MMP13, MMP14, MMP16, MMP19, MMP2, MMP3, MMP7, MMP9, MMRN1, MOS, MPG, MPZL2, MRE11, MREG, MRPL18, MSH2, MSN, MSRA, MT1M, MT1X, MT3, MTERF4, MTHFD2, MTHFR, MTPN, MTUS1, MUC1, MUC15, MUC20, MUCL1, MUTYH, MVK, MX1, MXD1, MXI1, MXRA5, MXRA8, MYCN, MYD88, MYDGF, MYH11, MYH13, MYH3, MYH4, MYH6, MYH7, MYH9, MYL1, MYL3, MYL5, MYL6B, MYL9, MYLK, MYO10, MYO18A, MYO1A, MYO1B, MYO5A, MYO5B, MYO5C, MYO6, MYOC, MYOCD, MYOM1, MYRIP, NAA25, NACA, NADSYN1, NAGK, NAIP, NAMPT, NAP1L1, NAPRT, NASP, NAXE, NBEA, NBEAL2, NBPF11, NCAM1, NCAPG, NCAPH, NCBP2, NCF2, NCOA3, NCOR1, NDC80, NDFIP2, NDRG2, NDUFV1, NEBL, NECTIN4, NEDD9, NEFL, NEK2, NELL2, NEO1, NET1, NETO1, NEXN, NF2, NFAT5, NFATC1, NFATC4, NFE2L3, NFKBIE, NHERF1, NHP2, NIBAN1, NIBAN2, NID1, NID2, NLGN1, NLGN4X, NLRC3, NLRP1, NMB, NMBR, NME2, NMI, NMRK1, NMT1, NMU, NNMT, NOCT, NOLC1, NOP53, NOP58, NOS1, NOSTRIN, NOTCH2, NOX4, NPAS2, NPEPPS, NPHP4, NPM1, NPPC, NPY, NR3C1, NR3C2, NR4A3, NREP, NRG1, NRG2, NRP2, NRXN3, NT5C2, NTF3, NTN1, NTN4, NTRK2, NUAK1, NUCB2, NUCLEOLIN, NUDCD1, NUDT1, NUF2, NUP107, NUSAP1, NXPH4, OASL, OBSCN, OCA2, ODC1, OGN, OIP5, OLFML1, OLFML2B, OSBPL2, OSM, OSTF1, OTOP1, OTUB1, OXTR, P3H1, P4HA1, P4HA2, P4HA3, P4HB, PABPC1L, PABPC4, PACRG, PACS1, PADI1, PADI4, PAFAH1B2, PAICS, PAK1, PALM2AKAP2, PAMR1, PANX1, PAOX, PAPPA, PARD3, PARK7, PARP14, PARVA, PAX3, PAX8, PAX9, PCBP1, PCCA, PCDH1, PCDH10, PCLAF, PCMT1, PCNA, PCOLCE, PCP4, PCSK9, PCTP, PDCD4, PDCD6IP, PDE2A, PDE4D, PDE5A, PDGFA, PDGFRA, PDGFRB, PDGFRL, PDIA3, PDIA4, PDIA5, PDIA6, PDLIM2, PDLIM5, PDPN, PDS5A, PDXK, PDZD2, PDZRN3, PEBP1, PELI1, PER1, PER2, PER3, PF4, PFDN2, PFDN4, PFKFB4, PFKM, PFN2, PGA5, PGAM1, PGD, PGF, PGK1, PGLS, PGLYRP2, PGM2, PGM2L1, PGM5, PGRMC1, PHACTR4, PHETA1, PHF23, PHLDA1, PHLDB2, PI16, PI3, PID1, PIGR, PIGS, PIK3C2B, PIK3C2G, PIK3C3, PIK3R1, PIM1, PIM2, PIMREG, PINK1, PITX1, PIWIL2, PKM, PKMYT1, PKP2, PKP3, PLA2G1B, PLA2G2A, PLA2G4B, PLA2G5, PLA2G7, PLAC1, PLAC8, PLAGL1, PLAU, PLAUR, PLBD1, PLCB1, PLCB2, PLCB4, PLCD1, PLCD4, PLCE1, PLCL2, PLD1, PLD2, PLEC, PLEK, PLEKHA7, PLEKHF1, PLEKHM1, PLIN3, PLIN4, PLK1, PLK2, PLN, PLOD1, PLOD2, PLP1, PLS3, PLXNA1, PLXNB1, PMEPA1, PMM1, PMS2, PNP, PNPLA7, PNPT1, POGLUT2, POLB, POLN, POLQ, POLR1D, POLR1G, POLR2H, PORCN, POSTN, POTEE, PPBP, PPFIA1, PPFIBP2, PPIB, PPIL1, PPIP5K1, PPL, PPM1A, PPP1CB, PPP1R12B, PPP1R13L, PPP1R14A, PPP1R14C, PPP1R1A, PPP1R3C, PPP2CA, PPP2CB, PPP2R2A, PPP2R2B, PPP2R2C, PPP3CC, PPP6R3, PRC1, PRDM1, PRDM16, PRDX1, PRDX2, PRDX3, PRDX6, PRELP, PRKAR1A, PRKAR2A, PRKAR2B, PRKCA, PRKCD, PRKCE, PRKCI, PRKCSH, PRKCZ, PRKD2, PRKDC, PRNP, PROCR, PROM2, PRPF19, PRR4, PRSS2, PRSS21, PRSS23, PRSS27, PRSS3, PSAP, PSAT1, PSCA, PSD3, PSMA1, PSMA3, PSMA4, PSMA6, PSMA7, PSMB1, PSMB10, PSMB2, PSMB3, PSMB4, PSMB5, PSMB9, PSMD6, PSME1, PSME2, PSORS1C2, PTAFR, PTCD3, PTGDS, PTGIS, PTGR1, PTGS1, PTGS2, PTHLH, PTK6, PTK7, PTN, PTPN2, PTPN3, PTPRC, PTPRE, PTPRH, PTPRK, PTPRO, PTPRZ1, PTRH2, PTTG1, PTX3, PXDN, PYCARD, PYGB, PYGL, PYGM, PYM1, QSOX1, RAB10, RAB11A, RAB11B, RAB11FIP1, RAB14, RAB15, RAB18, RAB23, RAB25, RAB27A, RAB27B, RAB2A, RAB31, RAB32, RAB3D, RAB3IP, RAB40C, RAB5A, RAB5B, RAB7A, RAB9A, RAC1, RAC2, RACGAP1, RAD51, RAD51AP1, RAD52, RAD54B, RAD54L, RAD9A, RAET1E, RAF1, RAI14, RALB, RALGPS1, RANBP1, RANBP9, RAP1A, RAP2A, RAP2C, RAPGEF3, RARB, RASA3, RASAL1, RASGRP1, RASGRP2, RASSF1, RASSF3, RASSF5, RB1, RBBP8, RBL1, RBL2, RBM28, RBM8A, RBP1, RBP7, RBPMS, RCAN2, RCAN3, RCN3, RECK, RECQL5, RELB, REPS2, RERG, REXO2, RFC3, RFC5, RFFL, RFLNA, RGMA, RGN, RGS1, RGS11, RGS14, RGS16, RGS19, RGS3, RGS4, RGS5, RHCG, RHEB, RHOA, RHOD, RHOU, RHOV, RIGI, RIOK3, RIOX2, RIPK4, RIT1, RMND5A, RMND5B, RNASE7, RNASEH2A, RND3, RNF125, RNF4, RNH1, RO60, ROBO2, ROCK2, ROR1, RPA1, RPL13, RPL14, RPL15, RPL17, RPL27A, RPL29, RPL32, RPL7A, RPLP0, RPLP1, RPN2, RPS13, RPS16, RPS2, RPS20, RPS23, RPS3, RPS4X, RPS6, RPS7, RPSA, RRAGD, RRAS, RRM2, RSAD2, RSPO1, RSRC1, RTN4R, RUFY2, RUNX1, RUNX2, RUNX3, RXRA, RXRG, S100A10, S100A11, S100A14, S100A16, S100A3, S100A7, S100A7A, S100A8, S100A9, S100B, S100P, SALL4, SAMD4A, SAMD9, SAMSN1, SAP18, SAR1B, SASH1, SAXO6, SBSN, SBSPON, SCAPER, SCARA5, SCCPDH, SCEL, SCG5, SCGB3A1, SCIN, SCN10A, SCNN1A, SCNN1B, SDC1, SDC4, SDCBP2, SDR16C5, SDS, SEC16A, SEC16B, SEC23A, SEC61G, SELENBP1, SELENOP, SEM1, SEMA3C, SEMA5A, SEPTIN5, SERP2, SERPINA12, SERPINB1, SERPINB11, SERPINB13, SERPINB2, SERPINB3, SERPINB4, SERPINB6, SERPINC1, SERPINE1, SERPINH1, SESN3, SET, SEZ6L2, SFN, SFPQ, SFRP1, SFRP2, SFRP4, SFT2D2, SFTA2, SGCA, SGCD, SGO2, SH2B3, SH2D1B, SH2D4A, SH3BGR, SH3BGRL2, SH3BP4, SH3D19, SH3GL3, SH3GLB2, SHANK2, SHBG, SHC1, SHISA2, SHMT1, SHMT2, SHROOM3, SIX1, SIX4, SIX5, SKA3, SKAP2, SKIL, SKP2, SLA, SLC10A2, SLC12A1, SLC12A4, SLC16A1, SLC16A14, SLC19A1, SLC1A2, SLC1A3, SLC1A4, SLC1A5, SLC22A17, SLC22A4, SLC23A1, SLC25A17, SLC25A4, SLC27A6, SLC29A2, SLC2A1, SLC2A3, SLC2A4, SLC30A4, SLC30A7, SLC33A1, SLC34A3, SLC37A1, SLC39A14, SLC39A5, SLC39A6, SLC3A2, SLC44A2, SLC52A3, SLC5A1, SLC6A1, SLC6A4, SLC7A2, SLC9A9, SLFN11, SLK, SLMAP, SLPI, SLURP1, SMAD1, SMAD4, SMAD5, SMAGP, SMARCA2, SMARCA4, SMC1A, SMC2, SMG6, SMIM14, SMOC2, SMS, SMTN, SMUG1, SMYD3, SNAI1, SNAI2, SNAPIN, SNRPB, SNRPD1, SNRPD3, SNRPE, SNRPN, SNTA1, SNX10, SNX13, SNX3, SNX31, SNX5, SNX9, SOAT1, SOCS1, SOCS2, SOCS3, SOCS5, SOD1, SOD2, SOD3, SORBS1, SORBS2, SORT1, SOST, SOX11, SOX4, SOX6, SOX8, SPACA9, SPAG16, SPAG17, SPAG5, SPARC, SPARCL1, SPATA18, SPATA32, SPC25, SPDL1, SPEN, SPHK1, SPINK5, SPINK7, SPINK8, SPINT1, SPNS2, SPP1, SPR, SPRR1A, SPRR2B, SPRR2D, SPRR3, SPTAN1, SPTBN1, SPTSSA, SRGN, SRPX, SRSF1, SSB, SSC5D, SSH3, SST, ST14, ST3GAL4, ST6GAL1, ST6GALNAC6, STAP2, STAT1, STAT3, STAT5B, STC2, STEAP3, STIL, STK17B, STK24, STK3, STK39, STK40, STMN1, STN1, STOML2, STON1, STRADB, STRBP, STT3B, STX1A, SUB1, SUGT1, SULF1, SULF2, SULT2B1, SUMF1, SUSD4, SVIL, SYBU, SYN2, SYNCRIP, SYNDIG1, SYNGR1, SYNM, SYNPO2, SYNPO2L, SYT8, SYTL1, TAC4, TACC2, TAF15, TAF9, TAFA5, TAGLN, TAGLN2, TAP1, TBC1D17, TBL1XR1, TBXAS1, TCF3, TCIM, TCOF1, TCP1, TDG, TDO2, TEC, TECR, TENM2, TEP1, TESK2, TF, TFAP2A, TFAP2C, TFF2, TFG, TFRC, TGFB1, TGFBI, TGFBR2, TGFBR3, TGM1, TGM2, TGM3, TGM5, TGS1, THBS1, THBS2, THSD4, THY1, TIAM1, TICAM1, TIMP1, TIMP2, TIPIN, TJP1, TJP2, TK1, TKT, TLR2, TLR3, TLR4, TM7SF2, TMBIM1, TMEFF2, TMEM100, TMEM132A, TMEM184A, TMEM79, TMEM97, TMOD1, TMOD2, TMOD3, TMPO, TMPRSS11A, TMPRSS11B, TMPRSS11D, TMPRSS11E, TMPRSS2, TMSB10, TMSB15A, TMT1A, TNC, TNFAIP3, TNFAIP6, TNFRSF10B, TNFRSF12A, TNFRSF13B, TNFRSF18, TNFRSF6B, TNFSF10, TNFSF11, TNFSF18, TNFSF4, TNIK, TNNI1, TNNI2, TNNT2, TNR, TNS1, TNS4, TNXB, TOLLIP, TOM1L2, TOP2A, TOPBP1, TP53, TP53I3, TP53INP2, TP63, TP73, TPD52L1, TPM1, TPM2, TPM3, TPRG1, TPRG1L, TPSAB1, TPSB2, TPSD1, TPT1, TPX2, TRAF5, TRAIP, TRAP1, TRAPPC1, TREM1, TREM2, TRIM13, TRIM16, TRIM2, TRIM29, TRIM38, TRIM6, TRIM63, TRIM7, TRIO, TRIOBP, TRIP10, TROAP, TRPC4, TRPM6, TSC1, TSC22D4, TSHB, TSNAXIP1, TSPAN6, TSPO, TST, TTK, TTLL5, TTLL9, TTYH3, TUBA1C, TUBB, TUBB3, TUBB4A, TUBB4B, TUBB6, TUFM, TUSC3, TXNDC16, TXNDC17, TXNDC5, TXNIP, TXNL1, TXNRD1, TYMP, TYMS, UACA, UBE2C, UBE2G1, UBE2S, UBE2T, UBL3, UCHL1, UCK2, UGT1A6, UGT1A8, ULK3, UNC13B, UNC5CL, UPK1A, UPK3B, USP18, USP6NL, VASN, VAT1, VAV2, VAV3, VCAN, VCL, VCP, VDAC1, VDAC2, VEGFA, VEGFD, VEZF1, VIT, VMA21, VMO1, VMP1, VPS25, VPS26A, VPS37B, VPS4B, VPS53, VRK1, VWA1, WAPL, WARS1, WASF2, WASF3, WASL, WDHD1, WDR26, WDR72, WIF1, WIPF1, WNK1, WNK4, WNT2, WNT4, WNT5A, WNT5B, WNT7A, WRN, WT1, WWC1, WWOX, XAF1, XBP1, XPC, XPR1, XRCC1, XRCC5, XRCC6, YAP1, YBX1, YES1, YOD1, YWHAB, YWHAE, YWHAG, YWHAH, YWHAZ, YY1, ZAP70, ZBTB16, ZBTB17, ZBTB49, ZC3H12A, ZC3HAV1L, ZDHHC11, ZDHHC13, ZFAND2B, ZG16B, ZNF185, ZNF33A, ZNF365, ZNF382, ZNF395, ZNF500, ZNF750, ZNF91, ZNRF1, ZWINT

Column: 41598_2018_30579_MOESM4_ESM.xlsx-Common_Genes-Description_Symbol
Caption: and Chinese population. The details of the genes have been provided in Dataset # **4**  Dataset 4
Genes (553): ABCA8, ABHD5, ABI3BP, ABLIM1, ABLIM3, ABTB3, ACADM, ACKR3, ACOX1, ACP3, ACTL6A, ADAMTSL4, ADGRF1, ADIRF, AFDN, AGFG2, AHNAK, AIF1L, ALCAM, ALDH9A1, ALOX12, AMIGO2, ANKRD22, ANKRD35, ANKRD37, ANLN, ANO1, ANXA1, ANXA11, ANXA3, ANXA9, APMAP, APOBEC3B, APOE, AQP1, AQP3, ARHGAP27, ARK2N, ARPC1B, ASPM, ASPN, ATAD2, ATOSA, ATP1A2, ATP1B3, ATP6V1C1, AURKA, BASP1, BCAT1, BEX4, BGN, BIRC5, BLM, BLNK, BNIPL, BOP1, BTC, BUB1, C1orf116, C7, CAB39L, CACNA2D3, CAMK2N1, CASP8, CAST, CAV1, CBX3, CCL20, CCN4, CCNB1, CCND1, CCNE1, CCNG2, CD14, CD24, CDA, CDC20, CDC25B, CDCA7, CDH11, CDKN3, CEACAM1, CEACAM5, CEACAM6, CEACAM7, CEBPB, CENPA, CENPE, CENPF, CENPW, CEP55, CES2, CFAP251, CFD, CGNL1, CHSY1, CKS1B, CKS2, CLCA4, CLDN7, CLEC3B, CMSS1, CNBP, CNFN, CNKSR3, CNN1, CNN3, COBL, COL10A1, COL11A1, COL12A1, COL14A1, COL1A1, COL1A2, COL27A1, COL3A1, COL4A1, COL5A1, COL5A2, COL6A3, COL7A1, COL8A1, COXFA4L3, CPEB3, CPXM2, CRABP2, CRCT1, CRISP3, CRNN, CRYAB, CRYBG2, CSAG2, CSTA, CSTB, CTHRC1, CTSC, CTTNBP2, CXCL1, CXCL10, CXCL11, CXCL12, CXCL17, CXCL5, CXCL8, CXCR2, CYP2C18, CYP2E1, CYP3A5, CYP4B1, DAPP1, DCAF13, DCBLD1, DENND2C, DEPDC1, DHRS1, DHRS9, DLGAP5, DNMT3B, DOCK9, DPT, DPY19L4, DTL, DUOX1, DUSP5, DYNLT3, E2F1, E2F3, ECHDC2, ECM1, ECRG4, ECT2, EDN3, EFNA1, EGR2, EHD3, EHF, EIF2AK2, ELF3, ELOVL6, EMP1, ENAH, EPB41L3, EPB41L4A, EPCAM, EPHX3, EPS8L1, EPS8L2, ERBB3, ERCC5, ERO1A, ESPL1, EVPL, EXPH5, FABP3, FADD, FADS1, FAM107A, FAM135A, FAM3B, FAM3D, FAM89A, FANCA, FAP, FBN2, FCHO2, FHL1, FLG, FMO2, FN1, FNDC1, FNDC3B, FOXM1, FPR1, FRMD4B, FSCN1, FST, FUT3, FUT6, GABRP, GALNT12, GAS1, GDPD3, GGT6, GLTP, GMDS, GMNN, GMPS, GPD1L, GPT2, GPX3, GRHL1, GRHL3, GRPEL2, GSDME, H4C12, HAS3, HEY1, HLA-B, HLF, HMGB3, HMMR, HOMER3, HOPX, HOXA9, HOXD10, HPGD, HPRT1, HS3ST1, HSP90AA1, HSPB8, HSPD1, HSPE1, HSPH1, ICAM1, ID4, IFI16, IFI27, IFI44, IFI6, IFIT3, IGF2BP2, IGFBP3, IL11, IL18, IL1B, IL1RN, IL24, IL32, IL36A, IL6, INHBA, ISG15, ITGA3, ITGA6, ITGA9, ITGAV, ITM2A, KANK1, KAT2B, KIAA0232, KIF15, KIF20A, KIF4A, KLF4, KLF5, KLF8, KLK11, KLK12, KLK13, KPNA2, KRT13, KRT17, KRT4, LAMB1, LAMB3, LAMC2, LAMP3, LAPTM4B, LCN2, LGALS3, LHX2, LMO7, LMOD1, LNX1, LOX, LOXL2, LPIN1, LRP12, LUM, LYPD3, MAD2L1, MAFF, MAGEA1, MAGEA6, MAL, MALL, MAMDC2, MARCKSL1, MCM2, MCM6, MCM7, MELK, MEST, MET, MFAP2, MGLL, MLF1, MMD, MMP1, MMP10, MMP11, MMP12, MMP13, MMP14, MMP3, MMP9, MPP7, MTERF3, MTHFD1L, MTHFD2, MUC1, MUC15, MUC20, MXD1, MXRA5, MYH11, MYO10, MYO1B, MYO5B, MYO6, MYOC, NAIP, NBEAL2, NDRG2, NEBL, NEK2, NELL2, NETO2, NFE2L3, NFIA, NFIX, NIBAN2, NMU, NNMT, NPEPPS, NREP, NUCB2, NUF2, NUP107, NUSAP1, ODC1, OGN, PADI1, PAICS, PAQR8, PARP12, PAX9, PBK, PCLAF, PCNA, PCP4, PDCD4, PDK4, PDLIM2, PDZD2, PFN2, PGM5, PHACTR2, PHACTR4, PHLDA1, PHLDB2, PIK3R1, PIM1, PITX1, PKP3, PLAC8, PLAGL1, PLAU, PLOD2, PLPP4, PLXNA1, PMEPA1, PMM1, POLR1G, POSTN, PPFIA1, PPL, PPM1K, PPP1R14A, PPP1R3C, PRR4, PRSS23, PRSS27, PRSS3, PSCA, PTGDS, PTHLH, PTK6, PTK7, PTN, PUS7, PXDN, RAB11A, RAB11FIP1, RAD51, RAI14, RANBP1, RANBP9, RASGRP2, RBP1, RBP7, RBPMS, RCAN2, RFC4, RGS1, RGS5, RHCG, RIOK3, RMND5B, RNF141, RORA, RRAD, RRAGD, RUNX2, S100A14, S100A8, S100A9, S100P, SAMD5, SASH1, SCARA5, SCEL, SCNN1A, SCNN1B, SELENBP1, SERPINB1, SERPINB13, SERPINB2, SERPINB3, SERPINB4, SERPINE1, SERPINH1, SFRP4, SFTA2, SH3BGRL2, SH3GLB2, SHISA2, SHROOM3, SIM2, SLC16A1, SLC16A6, SLC20A1, SLC24A3, SLC2A1, SLC39A14, SLC39A6, SLK, SLURP1, SNAI2, SNAPC1, SNX9, SORBS1, SORBS2, SORT1, SOX4, SPARC, SPINK5, SPINK7, SPP1, SPRR2B, SPRR3, ST6GALNAC1, STAT1, STK39, STN1, SULF1, SULT2B1, SYNPO2, SYNPO2L, TENT5B, TFAP2B, TFRC, TGFBI, TGFBR3, TGM1, TGM3, THBS2, THSD4, THY1, TIMP1, TJP1, TMEM154, TMEM45A, TMEM45B, TMEM79, TMEM97, TMOD3, TMPRSS11D, TMPRSS11E, TMPRSS2, TMT1A, TNC, TNFAIP6, TNFSF4, TNXB, TOP2A, TP53I3, TP53INP2, TPRG1, TPX2, TRIP10, TTK, TYMS, UACA, UBE2T, UBL3, UHRF1, UPK1A, VCAN, VOPP1, VPS37B, VSIG2, WDR26, WDR72, WNT2, YOD1, ZBTB16, ZDHHC13, ZNF185, ZNF281, ZNF365, ZNF426, ZNF750
